Paper: PMC4793310
Source: Rummagene, which extracts columns of genes from supplementary tables. Genes are given as human symbols even where the study used another organism, and not in the table's order.

Column: peerj-04-1768-s003.xls-Table_S3-Unnamed_1
Caption: were found to be DE with age in our study (P = 0.017, χ2-test, **Table S3**)  DE genes overlap with known age-related genes  Click here for additional data file
Genes (61): A2M FOS HMGB2 STAT5A IL7R E2F1 SOD1 LMNB1 CAT HELLS VEGFA HSP90AA1 TFAP2A TP53BP1 NFE2L2 YWHAZ CDK1 PROP1 GRB2 MDM2 BLM EEF2 IGF1 MTOR AIFM1 HDAC2 KL IRS1 UCP2 MLH1 SIRT6 TERF2 PARP1 AR APEX1 FOXO3 EFEMP1 ATP5PO MXD1 HSPD1 EPS8 TP63 SIRT1 STAT5B TOP2A HOXB7 SDHC PPP1CA PPARA MXI1 STK11 ARHGAP1 INSR ERCC5 RECQL4 PYCR1 DBN1 EGFR ERCC3 NRG1 MYC
